Paper: PMC8261504 (part 8 of 183)
Source: Rummagene, which extracts columns of genes from supplementary tables. Genes are given as human symbols even where the study used another organism, and not in the table's order.

Column: ADVS-8-2101458-s008.xlsx-S_Table_8_2_TCGA_cell_death-Unnamed_638
Caption: Supporting Table 8.2  Click here for additional data file
Genes (7): AP1S1, CCDC34, COPG2, DEFB134, LRRC8A, PAX3, PSG9

Column: ADVS-8-2101458-s008.xlsx-S_Table_8_2_TCGA_cell_death-Unnamed_639
Caption: Supporting Table 8.2  Click here for additional data file
Genes (7): JARID2, KIF16B, MMP23B, RPS6KA1, TSPAN1, TTC39B, VPS37B

Column: ADVS-8-2101458-s008.xlsx-S_Table_8_2_TCGA_cell_death-Unnamed_640
Caption: Supporting Table 8.2  Click here for additional data file
Genes (7): FICD, KIF18B, LRIF1, NUP133, RMND5B, RPS6KA2, SPACA1

Column: ADVS-8-2101458-s008.xlsx-S_Table_8_2_TCGA_cell_death-Unnamed_641
Caption: Supporting Table 8.2  Click here for additional data file
Genes (7): CHD1L, FYTTD1, GM2A, NGF, RPS6KA3, TOMM34, XIAP

Column: ADVS-8-2101458-s008.xlsx-S_Table_8_2_TCGA_cell_death-Unnamed_642
Caption: Supporting Table 8.2  Click here for additional data file
Genes (7): DKK1, HDGFL2, HMOX2, MYO1E, RPS6KB2, SIVA1, UAP1L1

Column: ADVS-8-2101458-s008.xlsx-S_Table_8_2_TCGA_cell_death-Unnamed_643
Caption: Supporting Table 8.2  Click here for additional data file
Genes (7): EXOSC3, FIRRM, GTSE1, KIF3C, NDP, RPS27A, SPTBN1

Column: ADVS-8-2101458-s008.xlsx-S_Table_8_2_TCGA_cell_death-Unnamed_644
Caption: Supporting Table 8.2  Click here for additional data file
Genes (7): BIRC6, CLDN23, ELANE, FBXL18, PER3, S100A12, TPR

Column: ADVS-8-2101458-s008.xlsx-S_Table_8_2_TCGA_cell_death-Unnamed_645
Caption: Supporting Table 8.2  Click here for additional data file
Genes (6): CD47, HDDC2, HIVEP1, IFITM10, S100B, TRPM7

Column: ADVS-8-2101458-s008.xlsx-S_Table_8_2_TCGA_cell_death-Unnamed_646
Caption: Supporting Table 8.2  Click here for additional data file
Genes (7): FTSJ3, LGALS8, POU3F2, PRSS23, SAA1, SARNP, TCF7L2

Column: ADVS-8-2101458-s008.xlsx-S_Table_8_2_TCGA_cell_death-Unnamed_647
Caption: Supporting Table 8.2  Click here for additional data file
Genes (7): CAP1, CFB, CTSE, ISLR, KDM6A, PSME3IP1, PSTPIP1

Column: ADVS-8-2101458-s008.xlsx-S_Table_8_2_TCGA_cell_death-Unnamed_648
Caption: Supporting Table 8.2  Click here for additional data file
Genes (7): CCNG2, MAPK12, MTARC2, NDUFAF7, NRBP2, NUMB, PITPNM1

Column: ADVS-8-2101458-s008.xlsx-S_Table_8_2_TCGA_cell_death-Unnamed_649
Caption: Supporting Table 8.2  Click here for additional data file
Genes (7): AGMAT, AOX1, CREM, GNG5, IVNS1ABP, NFE2L2, RNF123

Column: ADVS-8-2101458-s008.xlsx-S_Table_8_2_TCGA_cell_death-Unnamed_650
Caption: Supporting Table 8.2  Click here for additional data file
Genes (7): ESRP2, MRGPRF, NFIL3, PRNP, TBC1D2, UBE2O, ZNF277

Column: ADVS-8-2101458-s008.xlsx-S_Table_8_2_TCGA_cell_death-Unnamed_651
Caption: Supporting Table 8.2  Click here for additional data file
Genes (7): MYO9A, PRKCQ, PTBP2, SEC13, SLX9, UGT2A1, ZNF512B

Column: ADVS-8-2101458-s008.xlsx-S_Table_8_2_TCGA_cell_death-Unnamed_652
Caption: Supporting Table 8.2  Click here for additional data file
Genes (7): BLK, BTN3A1, CORO6, IER3IP1, MEF2A, RTL10, UPF3B

Column: ADVS-8-2101458-s008.xlsx-S_Table_8_2_TCGA_cell_death-Unnamed_653
Caption: Supporting Table 8.2  Click here for additional data file
Genes (6): CALML5, MED16, MFSD2A, NHERF2, SELL, ZNF394

Column: ADVS-8-2101458-s008.xlsx-S_Table_8_2_TCGA_cell_death-Unnamed_654
Caption: Supporting Table 8.2  Click here for additional data file
Genes (6): ABI1, METTL1, NOD2, ROGDI, SAC3D1, WNT6

Column: ADVS-8-2101458-s008.xlsx-S_Table_8_2_TCGA_cell_death-Unnamed_655
Caption: Supporting Table 8.2  Click here for additional data file
Genes (6): ACTB, GIPC2, GPC5, IFIH1, RSL1D1, SLC10A6

Column: ADVS-8-2101458-s008.xlsx-S_Table_8_2_TCGA_cell_death-Unnamed_656
Caption: Supporting Table 8.2  Click here for additional data file
Genes (6): FAM241B, LAMTOR4, RBSN, RMDN3, SECISBP2L, TUBA4A

Column: ADVS-8-2101458-s008.xlsx-S_Table_8_2_TCGA_cell_death-Unnamed_657
Caption: Supporting Table 8.2  Click here for additional data file
Genes (6): GEM, KCNMB4, LDLR, MAP2K4, MUTYH, SLC25A44

Column: ADVS-8-2101458-s008.xlsx-S_Table_8_2_TCGA_cell_death-Unnamed_658
Caption: Supporting Table 8.2  Click here for additional data file
Genes (6): BRD1, CARD9, GPRASP1, IFI35, KRIT1, SNX5

Column: ADVS-8-2101458-s008.xlsx-S_Table_8_2_TCGA_cell_death-Unnamed_659
Caption: Supporting Table 8.2  Click here for additional data file
Genes (6): BLMH, CACNA1G, HINT3, LCMT1, POLE, SMC5

Column: ADVS-8-2101458-s008.xlsx-S_Table_8_2_TCGA_cell_death-Unnamed_660
Caption: Supporting Table 8.2  Click here for additional data file
Genes (6): MAN1A2, MAOA, NCOA1, PJA1, POLE3, SLC25A16

Column: ADVS-8-2101458-s008.xlsx-S_Table_8_2_TCGA_cell_death-Unnamed_661
Caption: Supporting Table 8.2  Click here for additional data file
Genes (6): CLK4, DOCK6, ISYNA1, MIB1, MLST8, TXNIP

Column: ADVS-8-2101458-s008.xlsx-S_Table_8_2_TCGA_cell_death-Unnamed_662
Caption: Supporting Table 8.2  Click here for additional data file
Genes (6): AGO3, FTO, MATN2, MYO1H, RNF25, WSB1

Column: ADVS-8-2101458-s008.xlsx-S_Table_8_2_TCGA_cell_death-Unnamed_663
Caption: Supporting Table 8.2  Click here for additional data file
Genes (5): MFHAS1, RAB2A, SLC7A7, STK32B, VSX2

Column: ADVS-8-2101458-s008.xlsx-S_Table_8_2_TCGA_cell_death-Unnamed_664
Caption: Supporting Table 8.2  Click here for additional data file
Genes (5): ANP32B, COL17A1, DEFB131A, UFM1, ZEB2

Column: ADVS-8-2101458-s008.xlsx-S_Table_8_2_TCGA_cell_death-Unnamed_665
Caption: Supporting Table 8.2  Click here for additional data file
Genes (5): AKAP9, C21orf91, DIAPH2, MED1, NDUFB4

Column: ADVS-8-2101458-s008.xlsx-S_Table_8_2_TCGA_cell_death-Unnamed_666
Caption: Supporting Table 8.2  Click here for additional data file
Genes (5): ATP5MC2, BCL2L2, FBF1, RNF38, WFIKKN2

Column: ADVS-8-2101458-s008.xlsx-S_Table_8_2_TCGA_cell_death-Unnamed_667
Caption: Supporting Table 8.2  Click here for additional data file
Genes (6): BST2, NEDD4, RSRC2, SH3GL2, TSPAN15, UBN1

Column: ADVS-8-2101458-s008.xlsx-S_Table_8_2_TCGA_cell_death-Unnamed_668
Caption: Supporting Table 8.2  Click here for additional data file
Genes (6): ECHDC1, NTRK2, SENP6, SHC1, SLC6A8, SPSB1

Column: ADVS-8-2101458-s008.xlsx-S_Table_8_2_TCGA_cell_death-Unnamed_669
Caption: Supporting Table 8.2  Click here for additional data file
Genes (5): CEP104, KIFAP3, LPAR3, SRGAP1, TGDS

Column: ADVS-8-2101458-s008.xlsx-S_Table_8_2_TCGA_cell_death-Unnamed_670
Caption: Supporting Table 8.2  Click here for additional data file
Genes (5): KIFC3, KLHDC10, MRPL19, PPL, TFR2

Column: ADVS-8-2101458-s008.xlsx-S_Table_8_2_TCGA_cell_death-Unnamed_671
Caption: Supporting Table 8.2  Click here for additional data file
Genes (6): AGPAT5, ANAPC1, BCL11B, INPP5K, SMURF1, SPSB1

Column: ADVS-8-2101458-s008.xlsx-S_Table_8_2_TCGA_cell_death-Unnamed_672
Caption: Supporting Table 8.2  Click here for additional data file
Genes (5): CDK2AP2, DGKA, EEA1, PDZK1IP1, PLEKHB2

Column: ADVS-8-2101458-s008.xlsx-S_Table_8_2_TCGA_cell_death-Unnamed_673
Caption: Supporting Table 8.2  Click here for additional data file
Genes (6): ACAD11, CEBPB, ETF1, RAB9A, SFRP1, SMURF2

Column: ADVS-8-2101458-s008.xlsx-S_Table_8_2_TCGA_cell_death-Unnamed_674
Caption: Supporting Table 8.2  Click here for additional data file
Genes (5): CD2AP, GPR107, GTF2F1, RHOU, SRR

Column: ADVS-8-2101458-s008.xlsx-S_Table_8_2_TCGA_cell_death-Unnamed_675
Caption: Supporting Table 8.2  Click here for additional data file
Genes (6): AGFG2, DKK3, ELK4, KLC2, MAN2B1, MOCOS

Column: ADVS-8-2101458-s008.xlsx-S_Table_8_2_TCGA_cell_death-Unnamed_676
Caption: Supporting Table 8.2  Click here for additional data file
Genes (5): CAVIN1, HBP1, IL6, MUC16, PGP

Column: ADVS-8-2101458-s008.xlsx-S_Table_8_2_TCGA_cell_death-Unnamed_677
Caption: Supporting Table 8.2  Click here for additional data file
Genes (6): DOCK9, ENPP1, FHL2, FXR1, PDK4, SIPA1

Column: ADVS-8-2101458-s008.xlsx-S_Table_8_2_TCGA_cell_death-Unnamed_678
Caption: Supporting Table 8.2  Click here for additional data file
Genes (5): BOC, CSTA, OCEL1, SERP1, SIDT2

Column: ADVS-8-2101458-s008.xlsx-S_Table_8_2_TCGA_cell_death-Unnamed_679
Caption: Supporting Table 8.2  Click here for additional data file
Genes (5): AREG, CALM3, HERC1, OCSTAMP, PLAC8

Column: ADVS-8-2101458-s008.xlsx-S_Table_8_2_TCGA_cell_death-Unnamed_680
Caption: Supporting Table 8.2  Click here for additional data file
Genes (5): ACTB, ARPP21, HSD17B7, NPM1, PI4K2A

Column: ADVS-8-2101458-s008.xlsx-S_Table_8_2_TCGA_cell_death-Unnamed_681
Caption: Supporting Table 8.2  Click here for additional data file
Genes (6): ACTN3, AJUBA, PALLD, SAP18, SKP1, TWF1

Column: ADVS-8-2101458-s008.xlsx-S_Table_8_2_TCGA_cell_death-Unnamed_682
Caption: Supporting Table 8.2  Click here for additional data file
Genes (6): CEP112, FBXO21, RAB7A, SKP2, TBC1D17, TOLLIP

Column: ADVS-8-2101458-s008.xlsx-S_Table_8_2_TCGA_cell_death-Unnamed_683
Caption: Supporting Table 8.2  Click here for additional data file
Genes (5): ADGRA2, GSE1, SLC46A3, TEPSIN, UBE2J1

Column: ADVS-8-2101458-s008.xlsx-S_Table_8_2_TCGA_cell_death-Unnamed_684
Caption: Supporting Table 8.2  Click here for additional data file
Genes (5): BNIP3, GLA, KMT2C, PDE4DIP, RNPEP

Column: ADVS-8-2101458-s008.xlsx-S_Table_8_2_TCGA_cell_death-Unnamed_685
Caption: Supporting Table 8.2  Click here for additional data file
Genes (5): DST, HMG20A, RAB28, RNF220, TMC6

Column: ADVS-8-2101458-s008.xlsx-S_Table_8_2_TCGA_cell_death-Unnamed_686
Caption: Supporting Table 8.2  Click here for additional data file
Genes (5): IFIH1, PCTP, PRDM4, TFF1, THRSP

Column: ADVS-8-2101458-s008.xlsx-S_Table_8_2_TCGA_cell_death-Unnamed_687
Caption: Supporting Table 8.2  Click here for additional data file
Genes (5): ADAT2, LURAP1L, MYO7A, NDRG1, RXRB

Column: ADVS-8-2101458-s008.xlsx-S_Table_8_2_TCGA_cell_death-Unnamed_688
Caption: Supporting Table 8.2  Click here for additional data file
Genes (5): CSNK2A1, HAS1, JAK3, SEC61B, ZFHX3

Column: ADVS-8-2101458-s008.xlsx-S_Table_8_2_TCGA_cell_death-Unnamed_689
Caption: Supporting Table 8.2  Click here for additional data file
Genes (5): ATG7, ERCC5, GARRE1, IL1R1, UBE2Z

Column: ADVS-8-2101458-s008.xlsx-S_Table_8_2_TCGA_cell_death-Unnamed_690
Caption: Supporting Table 8.2  Click here for additional data file
Genes (5): DMPK, ELAPOR1, MNT, SLC22A15, TSC22D1

Column: ADVS-8-2101458-s008.xlsx-S_Table_8_2_TCGA_cell_death-Unnamed_691
Caption: Supporting Table 8.2  Click here for additional data file
Genes (5): BCR, PFKFB3, PKNOX1, RRAGC, TSPAN33

Column: ADVS-8-2101458-s008.xlsx-S_Table_8_2_TCGA_cell_death-Unnamed_692
Caption: Supporting Table 8.2  Click here for additional data file
Genes (6): AFF3, CFAP184, COP1, FAM13A, HSF1, SOS1

Column: ADVS-8-2101458-s008.xlsx-S_Table_8_2_TCGA_cell_death-Unnamed_693
Caption: Supporting Table 8.2  Click here for additional data file
Genes (6): FKBP7, FRAT1, LARP6, SNX9, SP100, TK2

Column: ADVS-8-2101458-s008.xlsx-S_Table_8_2_TCGA_cell_death-Unnamed_694
Caption: Supporting Table 8.2  Click here for additional data file
Genes (6): PARD6B, PLEKHF1, SLCO1C1, SPTBN2, TAMALIN, ZBTB9

Column: ADVS-8-2101458-s008.xlsx-S_Table_8_2_TCGA_cell_death-Unnamed_695
Caption: Supporting Table 8.2  Click here for additional data file
Genes (6): COPS9, CTSG, HPRT1, MAP2K7, SRC, UGDH

Column: ADVS-8-2101458-s008.xlsx-S_Table_8_2_TCGA_cell_death-Unnamed_696
Caption: Supporting Table 8.2  Click here for additional data file
Genes (6): ALS2, CCDC28B, CITED4, PLPP1, PRKCZ, TRIM21

Column: ADVS-8-2101458-s008.xlsx-S_Table_8_2_TCGA_cell_death-Unnamed_697
Caption: Supporting Table 8.2  Click here for additional data file
Genes (6): CXCL10, HSPA4L, IRX4, MLYCD, SCAF11, STAT1

Column: ADVS-8-2101458-s008.xlsx-S_Table_8_2_TCGA_cell_death-Unnamed_698
Caption: Supporting Table 8.2  Click here for additional data file
Genes (6): FAM216A, RRAGD, SARNP, SLC22A16, SPRY1, STAT2

Column: ADVS-8-2101458-s008.xlsx-S_Table_8_2_TCGA_cell_death-Unnamed_699
Caption: Supporting Table 8.2  Click here for additional data file
Genes (6): CHGA, DNAJA1, KCTD20, RABIF, SLC19A2, STAT3

Column: ADVS-8-2101458-s008.xlsx-S_Table_8_2_TCGA_cell_death-Unnamed_700
Caption: Supporting Table 8.2  Click here for additional data file
Genes (6): IRF7, MYO1H, PRUNE1, SGPL1, STAT5A, TEK

Column: ADVS-8-2101458-s008.xlsx-S_Table_8_2_TCGA_cell_death-Unnamed_701
Caption: Supporting Table 8.2  Click here for additional data file
Genes (6): ARAF, GOSR1, R3HDM1, SLC31A2, STAT5B, THYN1

Column: ADVS-8-2101458-s008.xlsx-S_Table_8_2_TCGA_cell_death-Unnamed_702
Caption: Supporting Table 8.2  Click here for additional data file
Genes (6): ARHGAP17, IL18, MCOLN2, SPTAN1, STIM1, TMBIM1

Column: ADVS-8-2101458-s008.xlsx-S_Table_8_2_TCGA_cell_death-Unnamed_703
Caption: Supporting Table 8.2  Click here for additional data file
Genes (6): ATP6V1G2, OC90, RAB22A, RDH14, SHISA5, SYK

Column: ADVS-8-2101458-s008.xlsx-S_Table_8_2_TCGA_cell_death-Unnamed_704
Caption: Supporting Table 8.2  Click here for additional data file
Genes (5): ADAM17, CLPS, GDE1, GMPR, SYNC

Column: ADVS-8-2101458-s008.xlsx-S_Table_8_2_TCGA_cell_death-Unnamed_705
Caption: Supporting Table 8.2  Click here for additional data file
Genes (6): FBLN7, GPT2, MAP3K7, PAIP1, R3HCC1L, RAD9A

Column: ADVS-8-2101458-s008.xlsx-S_Table_8_2_TCGA_cell_death-Unnamed_706
Caption: Supporting Table 8.2  Click here for additional data file
Genes (6): COX7B2, FAM8A1, GPRC5A, SLC39A4, TAP1, WAC

Column: ADVS-8-2101458-s008.xlsx-S_Table_8_2_TCGA_cell_death-Unnamed_707
Caption: Supporting Table 8.2  Click here for additional data file
Genes (6): ANKRD17, KIF11, NCAN, TAP2, TGFA, TJAP1

Column: ADVS-8-2101458-s008.xlsx-S_Table_8_2_TCGA_cell_death-Unnamed_708
Caption: Supporting Table 8.2  Click here for additional data file
Genes (6): ADNP, BLVRA, ELOC, ICMT, STAG3, WDR47

Column: ADVS-8-2101458-s008.xlsx-S_Table_8_2_TCGA_cell_death-Unnamed_709
Caption: Supporting Table 8.2  Click here for additional data file
Genes (6): CEP20, ELOB, TCF7, UFSP2, YWHAG, ZNF473

Column: ADVS-8-2101458-s008.xlsx-S_Table_8_2_TCGA_cell_death-Unnamed_710
Caption: Supporting Table 8.2  Click here for additional data file
Genes (6): BTK, CREB3L4, MCM2, PTGER4, SERINC1, TEAD4

Column: ADVS-8-2101458-s008.xlsx-S_Table_8_2_TCGA_cell_death-Unnamed_711
Caption: Supporting Table 8.2  Click here for additional data file
Genes (6): ABHD5, BPIFA3, MXI1, OPN1SW, TEC, TFAP4

Column: ADVS-8-2101458-s008.xlsx-S_Table_8_2_TCGA_cell_death-Unnamed_712
Caption: Supporting Table 8.2  Click here for additional data file
Genes (6): GAREM1, LRBA, RIN2, TENM2, TLR1, TMEM175

Column: ADVS-8-2101458-s008.xlsx-S_Table_8_2_TCGA_cell_death-Unnamed_713
Caption: Supporting Table 8.2  Click here for additional data file
Genes (6): ATP13A2, BCL2L13, DNAJB1, LPAR6, SYNCRIP, TLR2

Column: ADVS-8-2101458-s008.xlsx-S_Table_8_2_TCGA_cell_death-Unnamed_714
Caption: Supporting Table 8.2  Click here for additional data file
Genes (6): AADAC, IFI35, JTB, SH3BGRL3, SPAM1, TLR3

Column: ADVS-8-2101458-s008.xlsx-S_Table_8_2_TCGA_cell_death-Unnamed_715
Caption: Supporting Table 8.2  Click here for additional data file
Genes (6): IL24, MCMBP, PTP4A1, RBM4, TALDO1, TLR4

Column: ADVS-8-2101458-s008.xlsx-S_Table_8_2_TCGA_cell_death-Unnamed_716
Caption: Supporting Table 8.2  Click here for additional data file
Genes (6): FGF2, GRTP1, PPP5C, SLC44A1, SMARCD3, TLR5

Column: ADVS-8-2101458-s008.xlsx-S_Table_8_2_TCGA_cell_death-Unnamed_717
Caption: Supporting Table 8.2  Click here for additional data file
Genes (6): ABCB10, C1QA, KDM3A, NR1I3, NUDT5, PATE4

Column: ADVS-8-2101458-s008.xlsx-S_Table_8_2_TCGA_cell_death-Unnamed_718
Caption: Supporting Table 8.2  Click here for additional data file
Genes (6): ACADSB, GALNT7, RCAN3, RFLNA, TNFAIP3, TREX1

Column: ADVS-8-2101458-s008.xlsx-S_Table_8_2_TCGA_cell_death-Unnamed_719
Caption: Supporting Table 8.2  Click here for additional data file
Genes (6): ATG4B, ATP6V0E2, C1QB, GSK3B, LMAN2, SIM2

Column: ADVS-8-2101458-s008.xlsx-S_Table_8_2_TCGA_cell_death-Unnamed_720
Caption: Supporting Table 8.2  Click here for additional data file
Genes (6): C1QC, DNAJC14, NPTX1, PELO, POU5F2, RBX1

Column: ADVS-8-2101458-s008.xlsx-S_Table_8_2_TCGA_cell_death-Unnamed_721
Caption: Supporting Table 8.2  Click here for additional data file
Genes (6): ARF6, C1S, COL12A1, NUDT4, RAP2A, TBC1D5

Column: ADVS-8-2101458-s008.xlsx-S_Table_8_2_TCGA_cell_death-Unnamed_722
Caption: Supporting Table 8.2  Click here for additional data file
Genes (6): C2, HSPBAP1, ITFG1, NFYB, PTPN11, TEX261

Column: ADVS-8-2101458-s008.xlsx-S_Table_8_2_TCGA_cell_death-Unnamed_723
Caption: Supporting Table 8.2  Click here for additional data file
Genes (5): GSTM2, MMP1, RNF121, ROGDI, TPP2

Column: ADVS-8-2101458-s008.xlsx-S_Table_8_2_TCGA_cell_death-Unnamed_724
Caption: Supporting Table 8.2  Click here for additional data file
Genes (6): AGPAT5, BCAS3, FZD7, LDB2, TPR, USE1

Column: ADVS-8-2101458-s008.xlsx-S_Table_8_2_TCGA_cell_death-Unnamed_725
Caption: Supporting Table 8.2  Click here for additional data file
Genes (6): ASCC2, C3, DAB2, GCLC, MC4R, TNRC6A

Column: ADVS-8-2101458-s008.xlsx-S_Table_8_2_TCGA_cell_death-Unnamed_726
Caption: Supporting Table 8.2  Click here for additional data file
Genes (6): FYCO1, HSP90B1, KAT2B, SPSB3, TBC1D1, TMEM65

Column: ADVS-8-2101458-s008.xlsx-S_Table_8_2_TCGA_cell_death-Unnamed_727
Caption: Supporting Table 8.2  Click here for additional data file
Genes (6): ACHE, ACP5, CFDP1, GFOD2, GMEB1, TRAF2

Column: ADVS-8-2101458-s008.xlsx-S_Table_8_2_TCGA_cell_death-Unnamed_728
Caption: Supporting Table 8.2  Click here for additional data file
Genes (6): DDR1, INTS13, LMOD1, PSG7, SRPRB, TRAF3

Column: ADVS-8-2101458-s008.xlsx-S_Table_8_2_TCGA_cell_death-Unnamed_729
Caption: Supporting Table 8.2  Click here for additional data file
Genes (6): CKMT2, PDZD2, PITX1, PPM1A, RP2, TRAF6

Column: ADVS-8-2101458-s008.xlsx-S_Table_8_2_TCGA_cell_death-Unnamed_730
Caption: Supporting Table 8.2  Click here for additional data file
Genes (6): C4A, EHD2, LRRN3, MXD4, PARG, SPA17

Column: ADVS-8-2101458-s008.xlsx-S_Table_8_2_TCGA_cell_death-Unnamed_731
Caption: Supporting Table 8.2  Click here for additional data file
Genes (6): C4BPA, COMMD10, PSG1, STAG1, TUBB4A, WFS1

Column: ADVS-8-2101458-s008.xlsx-S_Table_8_2_TCGA_cell_death-Unnamed_732
Caption: Supporting Table 8.2  Click here for additional data file
Genes (6): ASB2, ATAD1, BRF2, GCDH, MMP19, TSC2

Column: ADVS-8-2101458-s008.xlsx-S_Table_8_2_TCGA_cell_death-Unnamed_733
Caption: Supporting Table 8.2  Click here for additional data file
Genes (6): C4BPB, DBF4, EBNA1BP2, LGALS9, PHLDA1, TRMO

Column: ADVS-8-2101458-s008.xlsx-S_Table_8_2_TCGA_cell_death-Unnamed_734
Caption: Supporting Table 8.2  Click here for additional data file
Genes (6): ALOXE3, C5, CSF3, METTL27, PRRC2B, SRD5A3

Column: ADVS-8-2101458-s008.xlsx-S_Table_8_2_TCGA_cell_death-Unnamed_735
Caption: Supporting Table 8.2  Click here for additional data file
Genes (6): CDH20, CTBS, DEFA1B, ECE1, MNAT1, TOPORS

Column: ADVS-8-2101458-s008.xlsx-S_Table_8_2_TCGA_cell_death-Unnamed_736
Caption: Supporting Table 8.2  Click here for additional data file
Genes (6): CMYA5, COA3, DEFB4B, ENOX2, GADD45A, SLC6A6

Column: ADVS-8-2101458-s008.xlsx-S_Table_8_2_TCGA_cell_death-Unnamed_737
Caption: Supporting Table 8.2  Click here for additional data file
Genes (5): CHM, SGF29, SLF2, SPECC1L, ZNF442

Column: ADVS-8-2101458-s008.xlsx-S_Table_8_2_TCGA_cell_death-Unnamed_738
Caption: Supporting Table 8.2  Click here for additional data file
Genes (6): ARL16, C6, IP6K2, MAP1LC3B, VTI1B, ZCCHC12

Column: ADVS-8-2101458-s008.xlsx-S_Table_8_2_TCGA_cell_death-Unnamed_739
Caption: Supporting Table 8.2  Click here for additional data file
Genes (5): GP9, IL6R, RALGDS, SPIN1, UFM1

Column: ADVS-8-2101458-s008.xlsx-S_Table_8_2_TCGA_cell_death-Unnamed_740
Caption: Supporting Table 8.2  Click here for additional data file
Genes (6): DISP1, DNMT3B, ITGB3BP, MYO1E, PLEC, TXN

Column: ADVS-8-2101458-s008.xlsx-S_Table_8_2_TCGA_cell_death-Unnamed_742
Caption: Supporting Table 8.2  Click here for additional data file
Genes (6): CACNA1C, ERGIC3, GABARAPL1, KYNU, RUSC2, TYK2

Column: ADVS-8-2101458-s008.xlsx-S_Table_8_2_TCGA_cell_death-Unnamed_743
Caption: Supporting Table 8.2  Click here for additional data file
Genes (5): ACER2, CITED2, ENTREP3, MRPS18C, MTMR3

Column: ADVS-8-2101458-s008.xlsx-S_Table_8_2_TCGA_cell_death-Unnamed_744
Caption: Supporting Table 8.2  Click here for additional data file
Genes (6): C7, EXOC8, FAM162B, LYPD3, PRELID3B, ZNF790

Column: ADVS-8-2101458-s008.xlsx-S_Table_8_2_TCGA_cell_death-Unnamed_745
Caption: Supporting Table 8.2  Click here for additional data file
Genes (5): EBPL, PTGIR, SLC38A2, SORCS2, ZNF385A

Column: ADVS-8-2101458-s008.xlsx-S_Table_8_2_TCGA_cell_death-Unnamed_746
Caption: Supporting Table 8.2  Click here for additional data file
Genes (6): ATG14, EMG1, FLVCR2, GSS, TYROBP, UBE2B

Column: ADVS-8-2101458-s008.xlsx-S_Table_8_2_TCGA_cell_death-Unnamed_747
Caption: Supporting Table 8.2  Click here for additional data file
Genes (5): CARHSP1, CHD7, GSTT1, SLC17A9, UBE2H

Column: ADVS-8-2101458-s008.xlsx-S_Table_8_2_TCGA_cell_death-Unnamed_748
Caption: Supporting Table 8.2  Click here for additional data file
Genes (6): C8A, CYTH2, DHCR7, PDK1, TARDBP, ULK1

Column: ADVS-8-2101458-s008.xlsx-S_Table_8_2_TCGA_cell_death-Unnamed_749
Caption: Supporting Table 8.2  Click here for additional data file
Genes (5): ADISSP, CTBP2, IFT88, SPAG9, STARD5

Column: ADVS-8-2101458-s008.xlsx-S_Table_8_2_TCGA_cell_death-Unnamed_750
Caption: Supporting Table 8.2  Click here for additional data file
Genes (5): DKKL1, NDN, PGRMC1, RAB43, SOS2

Column: ADVS-8-2101458-s008.xlsx-S_Table_8_2_TCGA_cell_death-Unnamed_751
Caption: Supporting Table 8.2  Click here for additional data file
Genes (6): C6orf120, CABCOCO1, GLI2, SLC25A36, SMIM7, UBA52

Column: ADVS-8-2101458-s008.xlsx-S_Table_8_2_TCGA_cell_death-Unnamed_752
Caption: Supporting Table 8.2  Click here for additional data file
Genes (5): DAAM1, MRPL40, TTC13, WNT10A, XRN2

Column: ADVS-8-2101458-s008.xlsx-S_Table_8_2_TCGA_cell_death-Unnamed_753
Caption: Supporting Table 8.2  Click here for additional data file
Genes (5): CD55, EIF1, GLYAT, LCLAT1, MITF

Column: ADVS-8-2101458-s008.xlsx-S_Table_8_2_TCGA_cell_death-Unnamed_754
Caption: Supporting Table 8.2  Click here for additional data file
Genes (6): HSPA13, SLC9A8, SPRYD7, TRIM7, UBA1, WDR54

Column: ADVS-8-2101458-s008.xlsx-S_Table_8_2_TCGA_cell_death-Unnamed_755
Caption: Supporting Table 8.2  Click here for additional data file
Genes (6): CLU, GSTA4, NCK2, RAD23A, RNF111, UBA7

Column: ADVS-8-2101458-s008.xlsx-S_Table_8_2_TCGA_cell_death-Unnamed_756
Caption: Supporting Table 8.2  Click here for additional data file
Genes (5): C3orf70, MARK4, MECR, PTP4A1, UBE2A

Column: ADVS-8-2101458-s008.xlsx-S_Table_8_2_TCGA_cell_death-Unnamed_757
Caption: Supporting Table 8.2  Click here for additional data file
Genes (5): AMPD2, ATP2A1, DLX5, LUC7L, RAB20

Column: ADVS-8-2101458-s008.xlsx-S_Table_8_2_TCGA_cell_death-Unnamed_758
Caption: Supporting Table 8.2  Click here for additional data file
Genes (6): C8B, CDKN1C, DIP2B, MED15, NNAT, TBC1D24

Column: ADVS-8-2101458-s008.xlsx-S_Table_8_2_TCGA_cell_death-Unnamed_759
Caption: Supporting Table 8.2  Click here for additional data file
Genes (6): DHRS3, NUDT21, PSAPL1, TLCD1, UBE2B, ZNF536

Column: ADVS-8-2101458-s008.xlsx-S_Table_8_2_TCGA_cell_death-Unnamed_760
Caption: Supporting Table 8.2  Click here for additional data file
Genes (6): AKAP5, DTL, HMGA2, NPC2, PHF1, UBE2D1

Column: ADVS-8-2101458-s008.xlsx-S_Table_8_2_TCGA_cell_death-Unnamed_761
Caption: Supporting Table 8.2  Click here for additional data file
Genes (5): ARHGEF2, ATP6V1C1, FLNC, LPCAT1, UBE2D2

Column: ADVS-8-2101458-s008.xlsx-S_Table_8_2_TCGA_cell_death-Unnamed_762
Caption: Supporting Table 8.2  Click here for additional data file
Genes (6): ATXN3, ITGA2B, PERP, TMPO, TUBG1, UBE2D3

Column: ADVS-8-2101458-s008.xlsx-S_Table_8_2_TCGA_cell_death-Unnamed_763
Caption: Supporting Table 8.2  Click here for additional data file
Genes (6): CDC25A, CHEK2, GATA3, KITLG, TUSC3, UBE2E1

Column: ADVS-8-2101458-s008.xlsx-S_Table_8_2_TCGA_cell_death-Unnamed_764
Caption: Supporting Table 8.2  Click here for additional data file
Genes (6): ANGPTL4, COL13A1, GNPDA1, HMBS, HS6ST1, UBE2E2

Column: ADVS-8-2101458-s008.xlsx-S_Table_8_2_TCGA_cell_death-Unnamed_765
Caption: Supporting Table 8.2  Click here for additional data file
Genes (6): CSTF3, GSTA2, HP1BP3, RMDN1, SEC62, UBE2G1

Column: ADVS-8-2101458-s008.xlsx-S_Table_8_2_TCGA_cell_death-Unnamed_766
Caption: Supporting Table 8.2  Click here for additional data file
Genes (6): CD68, CDC6, DNAJB2, FADS2, NOC3L, UBE2G2

Column: ADVS-8-2101458-s008.xlsx-S_Table_8_2_TCGA_cell_death-Unnamed_767
Caption: Supporting Table 8.2  Click here for additional data file
Genes (6): CACHD1, CCDC88C, GALNT4, GNAI1, PDCD10, UBE2H

Column: ADVS-8-2101458-s008.xlsx-S_Table_8_2_TCGA_cell_death-Unnamed_768
Caption: Supporting Table 8.2  Click here for additional data file
Genes (6): C8G, EIF3A, FN1, GIPC2, TOR2A, VCF1

Column: ADVS-8-2101458-s008.xlsx-S_Table_8_2_TCGA_cell_death-Unnamed_769
Caption: Supporting Table 8.2  Click here for additional data file
Genes (6): CBX5, HRAS, JUNB, PLCL2, TSPYL2, UBE2L3

Column: ADVS-8-2101458-s008.xlsx-S_Table_8_2_TCGA_cell_death-Unnamed_770
Caption: Supporting Table 8.2  Click here for additional data file
Genes (6): ACVR2A, CDK9, DDX10, FRMD5, RTRAF, UBE2N

Column: ADVS-8-2101458-s008.xlsx-S_Table_8_2_TCGA_cell_death-Unnamed_771
Caption: Supporting Table 8.2  Click here for additional data file
Genes (6): ABCG8, FAM169A, LSS, RHPN2, UBE2V2, ZNF2

Column: ADVS-8-2101458-s008.xlsx-S_Table_8_2_TCGA_cell_death-Unnamed_772
Caption: Supporting Table 8.2  Click here for additional data file
Genes (6): ANKRD22, C17orf75, GPBP1L1, LMAN2, SLC44A2, UBE3A

Column: ADVS-8-2101458-s008.xlsx-S_Table_8_2_TCGA_cell_death-Unnamed_773
Caption: Supporting Table 8.2  Click here for additional data file
Genes (6): FAM50A, GTPBP2, MAP3K20, SLC20A2, SUMO1, WHRN

Column: ADVS-8-2101458-s008.xlsx-S_Table_8_2_TCGA_cell_death-Unnamed_774
Caption: Supporting Table 8.2  Click here for additional data file
Genes (5): C9, RAB11FIP1, SAP30BP, SQLE, TSG101

Column: ADVS-8-2101458-s008.xlsx-S_Table_8_2_TCGA_cell_death-Unnamed_775
Caption: Supporting Table 8.2  Click here for additional data file
Genes (6): ACVR1B, IKBIP, KPNA4, NCLN, PLSCR1, VASP

Column: ADVS-8-2101458-s008.xlsx-S_Table_8_2_TCGA_cell_death-Unnamed_776
Caption: Supporting Table 8.2  Click here for additional data file
Genes (6): CRYBA2, DEPDC7, OSBP, UBA2, VAV1, WTAP

Column: ADVS-8-2101458-s008.xlsx-S_Table_8_2_TCGA_cell_death-Unnamed_777
Caption: Supporting Table 8.2  Click here for additional data file
Genes (6): AHNAK, DHX36, FMO5, PPA1, SLC1A4, VCAM1

Column: ADVS-8-2101458-s008.xlsx-S_Table_8_2_TCGA_cell_death-Unnamed_778
Caption: Supporting Table 8.2  Click here for additional data file
Genes (6): ACTA2, CLDN9, IMPA1, PDE10A, TSPAN2, VHL

Column: ADVS-8-2101458-s008.xlsx-S_Table_8_2_TCGA_cell_death-Unnamed_779
Caption: Supporting Table 8.2  Click here for additional data file
Genes (6): AGBL3, CD200, DNAAF8, P4HA2, TNPO2, WAS

Column: ADVS-8-2101458-s008.xlsx-S_Table_8_2_TCGA_cell_death-Unnamed_780
Caption: Supporting Table 8.2  Click here for additional data file
Genes (6): ASF1B, OSBPL9, RSAD2, SLC30A7, STC2, YES1

Column: ADVS-8-2101458-s008.xlsx-S_Table_8_2_TCGA_cell_death-Unnamed_781
Caption: Supporting Table 8.2  Click here for additional data file
Genes (6): AHCYL2, ELP2, GIMAP1, H2AC6, SLC35B1, YWHAB

Column: ADVS-8-2101458-s008.xlsx-S_Table_8_2_TCGA_cell_death-Unnamed_782
Caption: Supporting Table 8.2  Click here for additional data file
Genes (6): CCDC91, HMBOX1, SEMA5B, SPRR1B, YWHAZ, ZNF43

Column: ADVS-8-2101458-s008.xlsx-S_Table_8_2_TCGA_cell_death-Unnamed_783
Caption: Supporting Table 8.2  Click here for additional data file
Genes (6): CIRSR, PA2G4, SLK, UBB, WDSUB1, ZAP70

Column: ADVS-8-2101458-s008.xlsx-S_Table_8_2_TCGA_cell_death-Unnamed_784
Caption: Supporting Table 8.2  Click here for additional data file
Genes (6): ACTL6B, DOCK2, GTF2IRD1, SON, TIMM22, ZBTB16

Column: ADVS-8-2101458-s008.xlsx-S_Table_8_2_TCGA_cell_death-Unnamed_785
Caption: Supporting Table 8.2  Click here for additional data file
Genes (6): COASY, HEY1, MAPK10, MTHFR, RHOB, TRIM25

Column: ADVS-8-2101458-s008.xlsx-S_Table_8_2_TCGA_cell_death-Unnamed_786
Caption: Supporting Table 8.2  Click here for additional data file
Genes (5): ATP6V1C1, GNS, IL1R2, NFATC2IP, RUNX1

Column: ADVS-8-2101458-s008.xlsx-S_Table_8_2_TCGA_cell_death-Unnamed_787
Caption: Supporting Table 8.2  Click here for additional data file
Genes (6): FICD, MAPKAPK3, NDUFA11, NELFE, PYGO2, SLC6A2

Column: ADVS-8-2101458-s008.xlsx-S_Table_8_2_TCGA_cell_death-Unnamed_788
Caption: Supporting Table 8.2  Click here for additional data file
Genes (6): PNRC1, PPBP, RAB7A, SPHK2, SPRED1, WIF1
